Paper: PMC4894456
Source: Rummagene, which extracts columns of genes from supplementary tables. Genes are given as human symbols even where the study used another organism, and not in the table's order.

Column: v1.xml-Table_2-Unnamed_0
Genes (9): ACADM CPT1B CPT2 DGAT1 DGKD HADHB PLIN2 PLIN5 PNPLA2
